Paper: PMC11631745
Gene lists read by software from the paper's tables and supplementary files (Rummagene). Names were converted to human gene symbols, whatever the organism studied; row order is not kept.

Column: Table3.xlsx-Supplementary_Table_3-Supplementary_Table_3_Alteration_groups_and_their_included_alterations_from_testing_differences_in_TMB_and_PD-L1_in_NSCLC_tumors
Genes (6): ALK, BRAF, EGFR, ERBB2, MET, ROS1

Column: Table5.xlsx-Supplementary_Table_5-Unnamed_1
Genes (59): ALK, APC, ARID1A, ARID2, ATM, ATR, BCORL1, BRAF, CCND1, CDK4, CDKN2A, CREBBP, CTNNB1, EGFR, EP300, EPHA3, ERBB2, ERBB4, FAT1, FBXW7, FGF19, FGF3, FGF4, FGFR1, FGFR3, GRIN2A, KDM5C, KDM6A, KEAP1, KRAS, LRP1B, MDM2, MET, MGA, MYC, NF1, NFE2L2, NKX2-1, NOTCH1, NOTCH2, NOTCH3, PBRM1, PIK3CA, PMS2, PTEN, PTPRD, PTPRT, RASA1, RB1, RBM10, RET, ROS1, SETD2, SMAD4, SMARCA4, STK11, TERT, TET2, U2AF1
